Gene lists read by software from the paper's tables and supplementary files (Rummagene). Names were converted to human gene symbols, whatever the organism studied; row order is not kept.

Genes (31): ANXA9, ATXN2, BCAS3, CASP9, CDK12, CPS1, DAB2, DACH1, DDX1, GATM, GCKR, INO80, MPPED2, NAT8, PIP5K1B, PRKAG2, SHROOM3, SLC22A2, SLC34A1, SLC47A1, SLC6A13, SLC7A9, STC1, SYPL2, TFDP2, TMEM60, UBE2Q2, UMOD, VEGFA, WDR37, WDR72
Column: pgen.1002584.s012.xlsx-eGFRcrea_vs_eGFRcys-Unnamed_4
Caption: the relative associations between eGFRcrea and eGFR estimated using cystatin C (eGFRcys) (Figure S10, **File S1**)  Effect size on eGFRcrea and on eGFRcys for the lead SNPs of known and new loci.(XLSX)  Click here for additional data file

Paper: PMC3315455
